Paper: PMC8450129 (part 3 of 3)
Source: Rummagene, which extracts columns of genes from supplementary tables. Genes are given as human symbols even where the study used another organism, and not in the table's order.

Column: CPR-54-e13098-s001.xlsx-OA_testis-Unnamed_6
Caption: that potentially interact with ELAVL2, and 70 of them were overlapped (Figure 7A, Table **S6**)  Table S6  Click here for additional data file
Genes (107): ABCC5, AFG3L2, ATP5F1A, ATXN2, CALCB, CALM2, CAMK2D, CAPZA1, CAPZB, CCDC141, CCDC178, CCL28, CHTOP, COQ6, CSE1L, DAZ2, DAZL, DDX5, DHX9, DOCK7, ELAVL1, ELAVL2, ELAVL4, ERH, EWSR1, FAM120A, FARSB, FMR1, FUBP3, FXR2, GNA11, GSN, H1-6, HNRNPA2B1, HNRNPA3, HNRNPC, HNRNPD, HNRNPF, HNRNPK, HNRNPL, HNRNPM, HNRNPR, HNRNPUL1, HNRNPUL2, HSPA2, HSPA5, HSPA6, HSPA9, ILF2, ILF3, KHDRBS1, KIAA1210, LAMB1, LRCH3, MATR3, MMUT, MOV10, MYEF2, MYO6, NCOA5, NR4A2, OSBPL2, PABPC1, PABPC4, PLCB4, PPFIA3, PRKRA, PRSS1, PTBP1, PURA, RALY, RALYL, RBM14, RBMXL2, RBMY1J, RPGRIP1, RPL10, RPL11, RPL13, RPL15, RPL19, RPL27A, RPL28, RPL29, RPL31, RPL7, RPS11, RPS13, RPS2, RPS3A, RPS4Y2, RTCB, SAFB, SERPINA1, SF3B2, SON, SRSF3, SRSF9, SUGP2, SYNCRIP, TPM3, TPM4, TRA2B, TUFM, UPF1, YBX2, YBX3
